Paper: PMC2642851
Gene lists read by software from the paper's tables and supplementary files (Rummagene). Names were converted to human gene symbols, whatever the organism studied; row order is not kept.

Column: 1756-0500-2-11.nxml--Gene
Caption: Table **1**  Bovine genes discovered in the Angus dwarfism locus by BEAP (prior to bovine assembly.)ANTXR2ANXA3BMP2KBMP3COPS4FGF5FRAS1GDEPGK2HEL308HNRPDHPSEMASAMRPL1PAQR3PLAC8PRDM8PRKG2SCD4THAP9
Genes (18): PRDM8, FGF5, HNRNPD, BMP3, FRAS1, HPSE, HELQ, MRPL1, THAP9, GK2, ANTXR2, PAQR3, SCD5, PLAC8, ANXA3, BMP2K, PRKG2, COPS4
